Paper: PMC9575130
Source: Rummagene, which extracts columns of genes from supplementary tables. Genes are given as human symbols even where the study used another organism, and not in the table's order.

Column: TCA-13-2844-s002.xlsx-Table_4-Supplementary_Table_4_DEGs_between_thymic_carcinomas_and_thymomas
Caption: subjected to pyrosequencing with PyroMark Q96 (Qiagen). All primers used are shown in Table **S1**  Table S1 Primers used in the pyrosequencing Table 2. Significantly differentially methylated sites between thymic carcinomas and thymomas Table 3. KEGG enrichment analysis for genes which are covered by significantly different methylation sites Table 4. DEGs between thymic carcinomas and thymomas Table 5. Genes epigenetically upregulated Table 6. Genes epigenetically silenced Table 7. Enrichment analysis for genes epigenetically upregulated and silenced Table 8. CpG sites significantly associated with RFS in TETs Table 9. CpG sites and corresponding impacted genes significantly associated with RFS in TETs Table 10. Multivariate Cox regression for RFS in TCGA THYM  Click here for additional data file
Genes (2126): A1BG AACS ABCB9 ABCC4 ABCD3 ABHD17B ABHD17C ABLIM3 ABTB3 ACAA2 ACACA ACACB ACADL ACAP1 ACBD7 ACE ACO1 ACOT11 ACOX2 ACSBG1 ACSF3 ACSL1 ACTL10 ACTR3C ACVR1C ADA ADAM12 ADAM15 ADAM19 ADAM28 ADAM8 ADAM9 ADAMTS14 ADAMTS17 ADAMTS18 ADAMTS4 ADAMTS9 ADAMTSL4 ADARB2 ADCY2 ADGRB2 ADGRG1 ADGRG2 ADGRG5 ADGRL1 ADHFE1 ADM2 ADORA1 ADRA2A ADSS1 AEBP1 AFAP1L1 AFF2 AFF3 AFMID AGAP1 AGAP2 AGER AHDC1 AHNAK2 AIF1 AKAP1 AKR1C3 ALDH1B1 ALDH1L1 ALDH3B1 ALDH5A1 ALDH7A1 ALDOC ALOX5 ALPL ALS2CL AMIGO2 AMN AMOTL1 AMT ANGPTL2 ANK1 ANK2 ANKRD13B ANKRD22 ANKRD35 ANKRD37 ANOS1 ANTKMT ANXA1 ANXA2R ANXA4 AOPEP AP1M2 APBA2 APBB1 APBB1IP APBB2 APLNR APLP2 APOBEC2 APOBEC3B APOBEC3C APOL4 APOM AQP3 ARHGAP12 ARHGAP15 ARHGAP28 ARHGAP29 ARHGAP30 ARHGAP33 ARHGAP42 ARHGAP44 ARHGAP45 ARHGAP9 ARHGDIB ARHGEF1 ARHGEF10 ARHGEF19 ARHGEF2 ARHGEF25 ARHGEF6 ARL4D ARMC12 ARMCX1 ARMCX2 ARMH1 ARNT2 ARPP21 AS3MT ASAP2 ASB2 ASF1A ASMTL ASPHD2 ASTN2 ATAD3C ATF3 ATF5 ATOH8 ATP11B ATP11C ATP1B1 ATP23 ATP6V1C2 ATP8A2 ATP8B1 ATP8B3 ATRNL1 ATXN1L AUTS2 AVPI1 AXIN2 B3GLCT B3GNT5 B3GNT8 B3GNT9 B4GALNT3 B4GALT2 B4GALT5 BACH2 BAG3 BAHCC1 BAIAP2 BAIAP3 BATF BATF2 BCAR3 BCAT1 BCL11B BCL2 BCL2A1 BCL2L1 BCL2L11 BCL3 BCL9L BEGAIN BEND5 BEST4 BEX1 BEX4 BHLHE40 BIK BIN2 BIRC3 BLNK BMAL2 BMF BMP7 BMPER BMPR1B BNC1 BNC2 BORCS8-MEF2B BRD1 BRI3BP BSPRY BTG1 BTN2A2 BTNL9 C12orf56 C12orf75 C14orf132 C16orf46 C16orf54 C16orf86 C16orf89 C17orf58 C17orf67 C19orf18 C19orf38 C1orf115 C2 C20orf203 C20orf204 C21orf58 C22orf15 C22orf31 C2CD4B C3orf18 C3orf52 C4A C5AR1 C5orf34 C6orf132 CA11 CA8 CACNA1C CACNA1I CACNA2D4 CACNB2 CACNB4 CALHM2 CALN1 CAMK2D CAMK2N1 CAMK4 CAMKK1 CAPN12 CAPSL CARD14 CARD9 CARMIL2 CARMIL3 CASTOR1 CBFA2T3 CBR3 CC2D2A CCDC136 CCDC141 CCDC152 CCDC154 CCDC17 CCDC171 CCDC181 CCDC183 CCDC3 CCDC69 CCDC74A CCDC74B CCDC78 CCDC8 CCDC80 CCDC85A CCDC88A CCL2 CCL25 CCL28 CCL3 CCL4 CCL4L2 CCL5 CCM2 CCND1 CCND2 CCND3 CCNE1 CCNJL CCR1 CCR10 CCR5 CCR9 CD163 CD180 CD1A CD1B CD1C CD1D CD1E CD2 CD24 CD244 CD247 CD28 CD300LG CD3D CD3E CD3G CD4 CD40 CD40LG CD44 CD52 CD55 CD58 CD68 CD7 CD86 CD8A CD8B CD9 CD96 CD99 CDC42EP1 CDC42EP4 CDC50B CDCA7 CDCA7L CDCP1 CDH24 CDH3 CDH4 CDIN1 CDK6 CDKAL1 CDKN1A CDKN2B CDKN2C CDKN2D CDR2L CDT1 CEACAM19 CELF2 CELSR2 CELSR3 CENPN CENPT CENPV CEP112 CEP128 CEP15 CEP19 CEP70 CEP85L CERCAM CERKL CFAP20 CFAP251 CFAP90 CFD CFDP1 CFLAR CGAS CGB7 CGN CHADL CHD1 CHD5 CHI3L1 CHI3L2 CHN1 CHRDL1 CHRM4 CHRNA3 CHST2 CIB2 CIITA CILP CIMAP1B CIMAP3 CISH CKAP4 CKB CLCN3 CLCN4 CLDN1 CLDN4 CLDN7 CLEC1A CLEC2L CLEC7A CLEC9A CLIC2 CLIC3 CLIC6 CLIP1 CLMB CLOCK CLTCL1 CLU CLXN CMPK2 CMTM3 CMTM7 CMTM8 CMYA5 CNIH2 CNNM4 CNPY3 CNPY4 CNTFR CNTN4 CNTNAP3 COBL COL11A2 COL15A1 COL17A1 COL1A1 COL1A2 COL26A1 COL2A1 COL3A1 COL4A6 COL5A1 COL5A2 COL6A1 COL6A3 COL8A2 COL9A2 COLEC11 COLGALT2 CORO1A CORO6 COX7A1 COXFA4L2 COXFA4L3 CPD CPEB2 CPLANE1 CPLX1 CPNE5 CPNE8 CPXM1 CPZ CRABP2 CRACR2B CREB3L1 CREB5 CRIPTO CRISPLD2 CSF2RB CSRP1 CST3 CST7 CSTA CTCF CTHRC1 CTNNAL1 CTNND1 CTSC CTSG CTSH CTSK CTSV CTSZ CTTNBP2 CUBN CUX1 CXCL10 CXCL9 CXCR4 CXCR5 CXCR6 CYB561 CYB5A CYB5B CYBB CYFIP2 CYP1B1 CYP21A2 CYP26B1 CYP27A1 CYP2C8 CYP2U1 CYP46A1 CYTH3 CYTIP CYTL1 CYYR1 DACH1 DACT1 DACT2 DAPK2 DAPP1 DARS2 DBNDD1 DBP DCLK2 DCLK3 DCLRE1A DDAH1 DDAH2 DDHD1 DDX21 DEF6 DENND1C DEPDC7 DEPP1 DERL1 DERL3 DGAT2 DGCR6 DGKA DGKD DGKQ DHCR24 DHRS2 DIPK1A DLG3 DLG5 DLK2 DLL4 DMC1 DMKN DMRT2 DMRTA1 DMRTC1B DNAJB5 DNAJC6 DNASE1L2 DNASE1L3 DNM1 DNMT3B DNTT DOCK2 DOCK8 DPP4 DPP6 DPPA4 DPY19L2 DPYSL3 DRC11 DRC8 DRC9 DUSP1 DUSP10 DUSP3 DUSP4 DUSP5 DUSP8 E2F2 EBF4 ECE1 ECHDC3 ECM1 EDA EDEM1 EDN3 EDNRA EEA1 EEF2K EEPD1 EFEMP2 EFNA5 EFNB2 EGFLAM EID2B EID3 EIF2AK2 EIF4E3 EIF4EBP1 ELAPOR1 ELF3 ELFN1 ELL3 ELN ELOVL1 ELOVL4 ELOVL7 EMILIN1 EML4 EML6 EMP1 EMP2 ENKD1 ENPEP ENPP1 ENTPD2 ENTPD4 ENTPD7 ENTPD8 ENTREP1 ENTREP3 EPB41 EPB41L1 EPB41L3 EPB41L4B EPCAM EPHA1 EPHB2 EPHB6 EPHX2 EPHX3 EPN3 EPOR EPPK1 EPS8 EPS8L1 EPS8L2 EPSTI1 ERBB2 ESPN ESR2 ESRP1 ESRP2 ETFB ETS1 ETV7 EVA1A EVC2 EVL EVPL EXOC3L1 EXT1 EYA1 EYA4 F11R F2RL1 FAABTP FAM107A FAM117A FAM124A FAM163A FAM168A FAM169A FAM171A1 FAM20A FAM222A FAM241A FAM3B FAM43A FAM47E FAM78A FAR2 FAXDC2 FBLN2 FBLN5 FBN1 FBP1 FBXL12 FBXO2 FBXO43 FBXO5 FBXW7 FCER1A FCGR2A FCGR2B FCGR3A FCRL3 FERMT1 FERMT3 FGD3 FGD5 FGD6 FGF13 FGF17 FGF2 FGF7 FGFBP2 FGFR1 FGFR3 FGGY FHDC1 FHIT FIGNL2 FILIP1L FKBP11 FKBP4 FKBP5 FLI1 FLRT3 FMNL1 FMO2 FNBP1 FNDC5 FOLR2 FOS FOSL1 FOSL2 FOXP3 FOXS1 FPR1 FPR3 FREM2 FRMD1 FSD1 FSTL3 FUT2 FXN FXYD6 FYB1 FZD3 FZD8 G0S2 GAB3 GABBR1 GADD45A GADD45G GAL3ST4 GALE GALNT17 GALNT2 GALNT4 GALNT6 GALNT7 GALNT9 GAMT GAREM1 GAS2 GAS2L1 GAS6 GAS7 GATA2 GATA3 GATC GBP1 GBP2 GBP3 GBP4 GBP5 GCHFR GCLC GCNT2 GCNT4 GCSAM GCSH GDA GDPD5 GFI1 GFPT2 GFRA1 GFRA2 GIMAP2 GINS2 GIPC3 GJA5 GJB2 GJB5 GJB6 GJC2 GKAP1 GLB1L2 GLCCI1 GLI2 GLRX GLRX2 GLS2 GM2A GMDS GMFG GMNN GNA15 GNAL GNAZ GNG11 GNG2 GNG4 GNG7 GNL3 GNLY GNMT GOLGA7B GOLM1 GPC2 GPC3 GPC4 GPD2 GPIHBP1 GPLD1 GPM6B GPR132 GPR137B GPR143 GPRASP1 GPRASP2 GPRC5B GPRIN1 GPSM3 GRAMD1C GRAP GRAP2 GRB7 GSAP GSN GTF2IRD2 GTF2IRD2B GTSE1 GTSF1 GXYLT2 GYPC GZMA GZMB GZMH GZMK H1-10 H1-2 H2AC20 H2AC6 H2AC8 H2AX H2AZ2 H2BC12 H4C8 HABP2 HACD1 HAGHL HAP1 HAPLN3 HAVCR2 HCAR2 HCK HCN3 HDAC4 HDAC7 HDAC9 HELB HELZ2 HENMT1 HES4 HES6 HIC1 HIPK2 HK2 HLA-B HLA-DOA HLA-DQA1 HLA-DRA HLA-DRB5 HLA-F HLA-G HLX HMGA2 HMGB1 HMGB2 HMGN2 HNMT HOMER2 HOOK1 HOPX HOXA2 HOXA9 HPDL HPGD HPGDS HS3ST3A1 HS3ST6 HSD17B14 HSD3B7 HSF2BP HSFX2 HSH2D HSPA12A HSPA4L HSPA6 HSPD1 HTATIP2 HTRA3 IBA57 ICA1L ICAM1 ICAM3 ICAM4 ICOSLG ID1 ID3 IDE IDH1 IDNK IDO1 IER5L IFI30 IFI44L IFIH1 IFNGR2 IGDCC3 IGDCC4 IGF1 IGF1R IGFALS IGFBP2 IGFBP4 IGSF9 IKBIP IKZF1 IKZF2 IL15RA IL16 IL17RB IL18R1 IL1B IL21R IL4I1 IL4R IL7 IL7R IL9R ILDR1 INA INKA2 INSYN2A IQSEC3 IRAK3 IRF4 IRF5 IRF7 IRS1 ISL1 ISM1 ITGA1 ITGA4 ITGAD ITGAL ITGAM ITGAX ITGB4 ITK ITM2A ITM2C ITPR2 ITPRIP JAK3 JAKMIP2 JAM3 JARID2 JCAD JUN JUNB JUP KALRN KANK1 KANK2 KANSL1L KAT2B KATNAL1 KATNAL2 KAZALD1 KBTBD11 KCNA3 KCNA6 KCNAB1 KCNAB3 KCNB2 KCNC3 KCNE4 KCNG1 KCNH1 KCNH2 KCNH3 KCNH8 KCNIP3 KCNJ11 KCNJ8 KCNK13 KCNK17 KCNMA1 KCNN3 KCNQ1 KCNS3 KCTD6 KDELR3 KDM1B KDM4B KHDC1 KHDRBS2 KHDRBS3 KIAA1549 KICS2 KIF12 KIF21A KIF21B KIF7 KIRREL2 KIT KLC3 KLF11 KLF3 KLF4 KLF5 KLHDC3 KLHL13 KLHL29 KLHL32 KLHL5 KLRB1 KRT13 KRT18 KSR1 KY KYNU L3MBTL4 LAD1 LAG3 LAIR1 LAMB3 LAMP3 LAP3 LAPTM4B LAT LAYN LCAT LCK LCP2 LDAF1 LDHD LDLR LDLRAD4 LEF1 LGALS3 LGALS9 LGALS9C LGI3 LHX6 LIFR LILRB1 LILRB2 LILRB3 LILRB4 LIMA1 LIME1 LIMS1 LIMS2 LINGO1 LIX1L LLGL2 LMCD1 LMNB1 LMO7 LOC728392 LOC728743 LOX LOXL2 LOXL3 LPIN3 LPL LRATD1 LRATD2 LRFN1 LRRC2 LRRC32 LRRC34 LRRC56 LRRC8B LRRK1 LRRK2 LRRN1 LRRN2 LRRN3 LSR LTB LTB4R LTBP2 LTBR LUM LY6E LY6G5C LY75 LY9 LYN LYPD3 LYPD5 LYPD6 LYSMD4 LYZ LZTFL1 LZTS1 MACC1 MAD2L2 MAFF MAGED4 MAGED4B MAGEE1 MAGEH1 MAL MAL2 MALL MANEAL MANSC1 MAOA MAP10 MAP1A MAP1LC3A MAP3K14 MAP3K8 MAP6D1 MAP7D2 MAP9 MAPDA MAPK12 MAPK13 MAPK4 MAPK8IP1 MAPK8IP2 MAPRE2 MARK1 MARS2 MAST1 MATCAP2 MATN2 MBOAT1 MCC MCOLN3 MCRIP2 MCTP2 MCUB MDFI MDM4 MECOM MELTF MEOX1 MEST METTL1 METTL27 MEX3A MEX3B MFAP2 MFAP4 MFHAS1 MFNG MFSD2A MGAT3 MGAT4A MLC1 MLF1 MLLT11 MME MMP11 MMP2 MMP23B MMP28 MND1 MNMIP1 MOB1B MPHOSPH6 MPP1 MPP2 MPP7 MPPED2 MPZL2 MRM1 MRO MROH6 MROH8 MSL2 MSR1 MSRA MST1R MT1E MT1X MT2A MTA3 MTF2 MTHFD2 MTRFR MTSS2 MTURN MUC1 MUC20 MVP MXD3 MYB MYC MYCN MYH11 MYH14 MYH3 MYLK4 MYO15B MYO19 MYO1B MYO1G MYO3A MYO6 MYO7A MYO7B MYOM2 MYRIP NABP1 NAT14 NAV1 NAV2 NCALD NCEH1 NCF1 NCF2 NCKAP1L NCKAP5 NCOA3 NCOA7 NCR3 NDN NDRG2 NDST3 NEB NECAB1 NECTIN1 NECTIN2 NECTIN4 NEDD4 NEGR1 NEIL1 NEIL3 NEK8 NEO1 NEURL1 NEURL2 NFAM1 NFASC NFAT5 NFATC3 NFE2L3 NFKB2 NFKBIE NFKBIZ NGFR NHLRC2 NHLRC4 NHSL1 NIBAN1 NICOL1 NID1 NINL NIPAL2 NKD2 NKG7 NLGN4X NLN NLRC3 NMT2 NNMT NOCT NOD2 NOS3 NOTCH3 NOXA1 NPAS2 NPDC1 NPM2 NPNT NPR2 NPTX1 NPTXR NR2F2 NR3C1 NR4A1 NR4A2 NRARP NRCAM NREP NRG2 NRIP2 NRL NRN1 NRROS NRXN2 NSG1 NSUN7 NT5DC3 NT5E NT5M NTF4 NTHL1 NTN4 NTN5 NTRK3 NUAK1 NUAK2 NUCB2 NUDT7 NUPR1 NUSAP1 NYNRIN OAS1 OAS2 OAS3 OASL OLFML2B OLFML3 OPN3 OSBPL5 OSGIN1 OXCT1 OXCT2 P2RX1 P2RX6 P2RY8 P3H2 P3H4 PACSIN1 PADI2 PAFAH1B2 PAFAH2 PALLD PALS1 PANK3 PAOX PAPSS2 PAQR4 PAQR6 PAQR8 PARM1 PARP14 PASK PAWR PAX1 PAX9 PAXIP1 PBX1 PBX3 PCBP3 PCDH1 PCDH9 PCDHB14 PCDHGC3 PCNX2 PCOLCE PCSK4 PCSK5 PCSK6 PDE4B PDE4DIP PDE6G PDE9A PDGFC PDGFD PDGFRA PDGFRB PDLIM3 PDLIM7 PDSS1 PDXK PDZD2 PDZD4 PEG10 PEG3 PELI2 PERP PEX39 PFKFB3 PFKL PFKP PGAM2 PGAM5 PGBD1 PGM2L1 PGM5 PGPEP1 PHETA2 PHLDA1 PHLDB2 PHYHD1 PID1 PIERCE1 PIGS PIK3AP1 PIK3C2B PIK3CD PIK3R1 PIK3R5 PIK3R6 PILRA PIM2 PIM3 PIPOX PIR PITHD1 PITPNM2 PKD2 PKIA PKNOX2 PKP2 PKP3 PLA2G4C PLA2G4F PLAG1 PLAT PLAU PLAUR PLBD2 PLCB3 PLCB4 PLCH1 PLCH2 PLCL1 PLEK PLEK2 PLEKHA1 PLEKHA6 PLEKHA7 PLEKHB1 PLEKHF1 PLEKHG3 PLEKHG5 PLEKHG6 PLEKHH1 PLPP2 PLTP PLXDC1 PLXNA1 PLXNA2 PLXNB2 PMAIP1 PMEPA1 PMP22 PNMA8A PNMA8B PNPLA7 PNRC2 PODN PODXL PODXL2 POLR3D POMC POMGNT2 POMZP3 PON3 POSTN POU2AF1 POU2AF3 POU2F2 POU5F1B PPARGC1A PPFIA4 PPFIBP2 PPM1H PPP1R14C PPP1R1C PPP1R3E PPP1R3G PPP2R3B PRAG1 PRDM1 PRDX4 PRELP PRICKLE3 PRKACB PRKCA PRKCB PRKCQ PRKD1 PRMT7 PROC PROCR PRODH PRR5L PRR7 PRSS16 PRUNE2 PRX PSD2 PSD4 PSEN2 PSIP1 PSMB11 PSME4 PSRC1 PSTPIP2 PTCRA PTGDR2 PTGER2 PTGER4 PTGES PTGIR PTGS1 PTK2 PTK6 PTK7 PTP4A2 PTPN2 PTPN22 PTPN7 PTPRC PTPRCAP PTPRD PTPRG PTPRO PTPRT PUS7 PVR PVRIG PXYLP1 PYCR1 PYHIN1 PYROXD2 QPCT RAB11FIP4 RAB13 RAB15 RAB17 RAB20 RAB29 RAB36 RAB37 RAB38 RAB3IL1 RAB42 RAC2 RADIL RAG1 RAG2 RAI14 RALGAPA2 RALGPS2 RANBP17 RAP1GAP RAPGEFL1 RARB RARG RARRES1 RASD1 RASGEF1A RASGEF1B RASGRP1 RASGRP2 RASGRP3 RASIP1 RASL11A RASL12 RASSF10 RASSF2 RASSF4 RASSF6 RASSF8 RBM11 RBM20 RBM47 RBMS3 RBP7 RBPMS RBPMS2 RCAN1 RCBTB2 RCN1 RCN3 RCSD1 RECK REEP6 RELB RELT RERG RETREG1 RFLNB RFX5 RFXAP RGCC RGL3 RGL4 RGPD1 RGS1 RGS10 RGS16 RGS2 RGS3 RGS9 RHBDF2 RHBDL1 RHOBTB3 RHOH RHOU RHOV RHPN1 RHPN2 RIDA RIMBP3 RIN1 RING1 RIPOR2 RNASEH2B RND1 RNF125 RNF145 RNF182 RNF19B RNF207 RNF212 RNF39 ROBO2 ROR2 RORC RPS6KL1 RRP12 RSAD2 RTKN2 RTN1 RTN2 RTN4R RTN4RL2 RTP5 RUBCNL RUFY3 RUNX3 RXRA RYR3 S100A14 S100A16 S100A2 S100B S1PR2 S1PR5 SAA1 SAA2 SACK1G SAMD1 SAMD13 SAMD8 SAMD9L SARDH SASH3 SATB1 SAXO4 SBNO2 SBSPON SCARB1 SCGB3A1 SCML2 SCML4 SCN2B SCN3A SCN4A SCN4B SCN8A SCNN1A SCX SDC2 SDC3 SDR42E1 SDSL SEC16B SEC31B SECTM1 SELENBP1 SELENOI SELENOM SELL SELPLG SEMA4A SEMA4C SEMA6B SEPTIN6 SERINC2 SERP2 SERPINA1 SERPINB5 SERPINE1 SERPINF2 SEZ6L2 SFRP1 SFT2D2 SGK1 SGO2 SGPP2 SH2B2 SH2B3 SH2D1A SH2D3A SH2D3C SH2D4A SH3BP4 SH3D19 SH3GL3 SH3RF1 SH3RF3 SHC2 SHE SHISA2 SHISAL1 SHLD1 SHQ1 SHROOM1 SHROOM3 SIDT1 SIK1 SIM2 SINHCAF SIPA1L3 SIRPA SIRPB1 SIT1 SIVA1 SIX1 SKA3 SKAP1 SKIDA1 SKIL SLA SLA2 SLAIN1 SLAMF1 SLAMF7 SLC12A4 SLC12A8 SLC13A2 SLC13A3 SLC14A1 SLC15A1 SLC15A2 SLC16A10 SLC16A14 SLC16A2 SLC16A3 SLC1A5 SLC22A17 SLC22A23 SLC25A19 SLC25A22 SLC27A6 SLC29A3 SLC2A1 SLC2A3 SLC2A5 SLC2A6 SLC2A9 SLC31A1 SLC35D4 SLC35F2 SLC35F6 SLC37A4 SLC38A1 SLC38A4 SLC39A11 SLC39A14 SLC44A2 SLC44A3 SLC45A3 SLC46A1 SLC46A2 SLC47A1 SLC4A3 SLC4A4 SLC4A5 SLC67A2 SLC68A1 SLC6A1 SLC6A9 SLC7A5 SLC7A6 SLC7A7 SLCO3A1 SLCO5A1 SLIT1 SLIT3 SMAGP SMARCA1 SMG6 SMIM24 SMO SMOC2 SMOX SMPD3 SNAI2 SNRK SNTA1 SNTB1 SNX20 SNX25 SNX7 SOBP SOCS2 SOCS3 SORBS2 SORCS1 SORCS2 SORD SOWAHA SOWAHD SOX13 SOX6 SOX9 SP140 SPAG4 SPAG8 SPARC SPATA25 SPATA33 SPECC1 SPHK1 SPIB SPIN2B SPINK2 SPINT1 SPIRE1 SPN SPNS3 SPOCK2 SPON2 SPP1 SPR SPSB4 SPTBN2 SPTBN5 SPTLC3 SRC SRD5A1 SRGAP1 SRGAP3 SSBP2 SSBP3 ST14 ST3GAL6 ST6GALNAC2 ST8SIA2 STAG3 STAP2 STARD10 STARD5 STC2 STEAP1 STEAP3 STK32B STK32C STK33 STMN1 STOM STOX1 STRA6 STRADB STX1A SULF1 SUSD2 SUSD3 SV2A SVBP SVEP1 SWAP70 SYBU SYCE1L SYCE2 SYNC SYNE1 SYNE4 SYNGR2 SYT11 TAFA5 TAGLN TAMALIN TAOK1 TARP TBATA TBC1D10C TBC1D16 TBC1D19 TBC1D24 TBC1D8 TBC1D9 TBK1 TBL1X TC2N TCEA3 TCEAL5 TCERG1L TCF12 TCF7 TCF7L1 TCIM TCN2 TCP10L TDRD10 TDRKH TEAD2 TEAD4 TEF TENM1 TENT5B TERT TESPA1 TET1 TFAP2A TFDP2 TFEB TFPI2 TFRC TGFA TGFB2 TGFBR3 TGIF2 THBS1 THBS2 THEMIS THRB THSD7B TICAM1 TIGIT TIMP1 TINCR TIPE2 TJP2 TLCD1 TLCD3A TLE1 TLE2 TLR1 TLR10 TLR2 TLR3 TLR5 TLR8 TM4SF1 TMCC2 TMED3 TMEM108 TMEM119 TMEM131L TMEM132A TMEM140 TMEM144 TMEM151B TMEM171 TMEM176A TMEM176B TMEM178A TMEM182 TMEM184A TMEM198 TMEM204 TMEM217 TMEM220 TMEM237 TMEM253 TMEM255A TMEM26 TMEM266 TMEM47 TMEM51 TMEM54 TMEM61 TMEM71 TMEM86B TMIE TMIGD2 TMPRSS13 TMSB15B TMTC1 TMTC2 TNC TNFAIP2 TNFRSF10A TNFRSF11A TNFRSF12A TNFRSF18 TNFRSF1B TNFRSF4 TNFRSF6B TNFRSF8 TNFSF10 TNFSF8 TNIP1 TNRC6C TNS1 TNS4 TOB1 TOR3A TOX TOX2 TP53I3 TPD52 TPM1 TPPP3 TPSAB1 TPSB2 TRAF1 TRAF3 TRAF3IP3 TRAF4 TRAF7 TRAP1 TRAT1 TREML2 TRIB1 TRIM16 TRIM29 TRIM46 TRIM61 TRIM7 TRMT9B TRO TRPC1 TRPM2 TRPM4 TRPM6 TRPV4 TSC22D1 TSHR TSPAN15 TSPAN17 TSPAN18 TSPO TSPOAP1 TSPYL2 TTC24 TTC7A TTK TUBB2A TUBB3 TUFT1 TYMP TYMS UBASH3A UBASH3B UBD UCK2 UGP2 UGT3A2 UHMK1 UHRF1 UMODL1 UNC5CL UNC80 UNC93B1 UPP1 URB1 USP11 USP20 USP31 USP51 UTP25 VANGL2 VAT1 VAV2 VCAM1 VCAN VCL VDR VILL VIPR1 VIPR2 VPS37C VRK2 VSIG8 VSTM4 VWA3B WAS WFIKKN1 WLS WNT10A WNT10B WNT7B WWC1 WWOX XK XPNPEP2 YIPF6 YPEL1 ZAP70 ZBED2 ZBP1 ZBTB18 ZBTB7B ZBTB7C ZC3H12A ZC3H12B ZC4H2 ZCCHC2 ZDBF2 ZDHHC9 ZEB1 ZEB2 ZFAND5 ZFP1 ZFP2 ZFP28 ZFP36L2 ZFP82 ZFPM1 ZKSCAN7 ZMAT1 ZMYND12 ZNF121 ZNF132 ZNF135 ZNF154 ZNF155 ZNF19 ZNF219 ZNF229 ZNF233 ZNF257 ZNF267 ZNF280D ZNF296 ZNF302 ZNF311 ZNF334 ZNF347 ZNF382 ZNF404 ZNF415 ZNF423 ZNF429 ZNF43 ZNF433 ZNF438 ZNF439 ZNF442 ZNF462 ZNF469 ZNF470 ZNF471 ZNF491 ZNF492 ZNF528 ZNF532 ZNF534 ZNF540 ZNF572 ZNF578 ZNF606 ZNF608 ZNF610 ZNF626 ZNF662 ZNF665 ZNF667 ZNF671 ZNF677 ZNF681 ZNF683 ZNF69 ZNF697 ZNF704 ZNF709 ZNF710 ZNF711 ZNF737 ZNF85 ZNF853 ZNF880 ZNF883 ZNRF1 ZSCAN1 ZSCAN18

Column: TCA-13-2844-s002.xlsx-Table_5-Supplementary_Table_5_Genes_epigenetically_upregulated
Genes (38): ARHGEF2 BCL9L CARMIL3 CD68 CIMAP1B CLDN4 COL1A1 DERL1 DHCR24 ERBB2 FOSL1 IFI30 LY6E MAPK13 MGAT3 MMP11 MROH6 NGFR PCOLCE PLEKHG6 PMAIP1 PTK6 RELB RIN1 RTN1 SGPP2 SH2D3A SINHCAF SLC1A5 SLC29A3 SLC35D4 THBS1 TNFAIP2 TRAF1 TRAF7 TYMP VANGL2 ZNF267

Column: TCA-13-2844-s002.xlsx-Table_6-Supplementary_Table_6_Genes_epigenetically_silenced
Genes (171): ADAMTS18 ADCY2 ADGRG2 AIF1 ARMCX1 ASTN2 BEND5 BEX1 BNC1 C2CD4B CA8 CACNB2 CAMK4 CCDC181 CD8A CDH3 CDH4 CDK6 CFAP90 CHRDL1 CLCN4 CLIC6 COBL COL26A1 COL2A1 COLEC11 CPNE8 CPXM1 CYTL1 CYYR1 DACT2 DDAH2 DGKA DPP6 DRC11 EDA EDN3 EDNRA EGFLAM EID3 ENPP1 EYA4 FAM169A FAM78A FGF13 FKBP5 FLI1 FREM2 GAL3ST4 GALNT17 GALNT9 GAS2 GFI1 GFRA2 GNAL GPC2 GPC3 GPR143 GPRASP1 GPRASP2 GPSM3 HOXA2 HOXA9 HPGD HSD17B14 ID3 INA IQSEC3 IRS1 ISL1 ISM1 ITPR2 KAZALD1 KCNA3 KCNA6 KCNAB1 KCNG1 KCNK17 LAYN LCK LEF1 MAGEE1 MAL MAP10 MAPDA MAPK4 MLLT11 MME MTA3 MYO15B NDRG2 NECAB1 NLGN4X NMT2 NPM2 NSG1 NTRK3 PCDHGC3 PDGFC PEG10 PMP22 PNMA8A PNMA8B PON3 PRKCB PTCRA PTGER2 PTPRCAP RAB37 RAB42 RASGRP2 RCSD1 RETREG1 RNASEH2B RYR3 SCML2 SH3RF3 SHE SHROOM1 SKAP1 SLC16A2 SLC27A6 SLC38A1 SLC6A1 SLIT3 SMARCA1 SNX7 SORCS1 SOWAHA SPIN2B SPN ST8SIA2 STAG3 STK32B SYNE1 TAFA5 TCERG1L TCF7 TDRD10 TGFBR3 TMEM178A TMEM204 TMEM255A TMEM26 TMIGD2 TMSB15B TSHR TSPOAP1 TTK USP51 VIPR2 YPEL1 ZKSCAN7 ZMYND12 ZNF132 ZNF135 ZNF154 ZNF229 ZNF334 ZNF347 ZNF382 ZNF471 ZNF492 ZNF578 ZNF606 ZNF662 ZNF665 ZNF677 ZNF709 ZSCAN1 ZSCAN18

Column: TCA-13-2844-s002.xlsx-Table_9-Unnamed_1
Genes (27): ARMCX1 BEX1 CHRDL1 COBL COL1A1 CPNE8 DPP6 EDA EYA4 FGF13 GNAL GPC3 GPRASP1 GPRASP2 LAYN MAPK4 NECAB1 PDGFC PON3 SCML2 SEPTIN6 SLC16A2 SLC29A3 SMARCA1 TMEM255A TMSB15B USP51
